Paper: PMC2361178
Source: Rummagene, which extracts columns of genes from supplementary tables. Genes are given as human symbols even where the study used another organism, and not in the table's order.

Column: 94-6602968a.nxml--Unnamed_1
Caption: significantly higher in cell lines established from NK/T-cell lymphoma than those from CAEBV infection (**Table 3**)  Genes preferentially expressed in cell lines derived from nasal NK/T lymphoma (SNK-1*, SNK-6*, SNT-8*) compared to those with CAEBV (SNK-10, SNT-13, SNT-16)FGF14PDCD4PCNAAKAP2ITGAXMAP2K4THRAABCA3MAP3K10
Genes (9): ABCA3, FGF14, ITGAX, MAP2K4, MAP3K10, PALM2AKAP2, PCNA, PDCD4, THRA
